Gene lists read by software from the paper's tables and supplementary files (Rummagene). Names were converted to human gene symbols, whatever the organism studied; row order is not kept.

Genes (11): FABP4 FOXO1 G6PC1 GCK HK2 LIPE PCK2 PDK4 PFKFB3 SIRT1 TFAM
Column: pone.0122024.s005.pdf-0-Unnamed_0
Caption: in real-time PCR with THUNDERBIRD SYBR qPCR Mix (TOYOBO, Tokyo, Japan). The specific primers (**S2 Table**)  Rat primers used for PCR analysis.Acox1, acetyl-CoA carboxylase 1; AdipoR2, adiponectin receptor 2; CEBPα, CCAAT/enhancer-binding protein α; CPT1α, carnitine palmitoyltransferase 1α; CoxIV, cytochrome c oxidase subunit IV; ERRα, estrogen related receptor α; FABP4, fatty acid-binding protein 4; FOXO1, forkhead transcription factor 1; G6Pase, glucose-6-phosphatase; GCK, glucokinase; HK2, hexokinase 2; HSL, hormone-sensitive lipase; LCAD, long-chain-acyl-CoA dehydrogenase; MHCI, MHCIIa, MHCIIb, myosin heavy chains, type I, IIa, IIb; PDK4, pyruvate dehydrogenase kinase 4; PEPCK, phosphoenolpyruvate carboxykinase; PFKFB3, 6-phosphofructo-2-kinase/fructose-2, 6-biphosphatase 3; PGC1α, peroxisome proliferator-activated receptor γ coactivator 1α; PPARα, PPARβ/δ, PPARγ, peroxisome proliferator activated receptor-α, -β/δ, -γ; SIRT1, sirtuin 1; TFAM, mitochondrial transcription factor; TnI(slow), slow twitch skeletal muscle troponin I. Actin was used as reference gene.(PDF)  Click here for additional data file

Paper: PMC4395456
